Paper: PMC4237496
Source: Rummagene, which extracts columns of genes from supplementary tables. Genes are given as human symbols even where the study used another organism, and not in the table's order.

Column: pone.0113700.s001.docx-0-Unnamed_8
Caption: and miR-30a and miR-10b were overexpressed in 51% of the samples (Table S1 in **File S1**)  Combined file of supporting tables. Table S1: Expression levels of miRNAs and genes from each case in relation to BPH samples. Table S2: Expression levels of miRNAs and genes in pT3 tumors and in cell lines (in relation to pT2 tumors)(DOCX)  Click here for additional data file
Genes (7): SNAI2, ZEB1, TWIST1, TGFB1, PDGFD, SNAI1, ZEB2
